Gene lists read by software from the paper's tables and supplementary files (Rummagene). Names were converted to human gene symbols, whatever the organism studied; row order is not kept.

Genes (13): CCT3 FDFT1 GEMIN5 IRAK1 MKRN2 MPC1 PDK2 PEPD PMF1 PPP2R1A PRKCD RUVBL1 YWHAQ
Column: gkq452.nxml--Gene
Caption: led us to identify 13 novel targets that are cleaved by IRE1α in vitro (**Table 1**)  The newly identified cleavage targets of IRE1αPPP2R1ARUVBL1CCT3GEMIN5IRAK1MKRN2PRKCDBRP44LFDFT1PMF1YWHAQPEPDPDK2

Paper: PMC2952871
